Gene lists read by software from the paper's tables and supplementary files (Rummagene). Names were converted to human gene symbols, whatever the organism studied; row order is not kept.

Genes (460): EYA1, TTC29, H2AC21, MEOX2, MATN3, GPR26, RPS6KA6, HAND2, PGR, MTUS2, KCTD16, CHRFAM7A, SPOCK3, SEMG1, TACR1, PCDH9, C8orf88, SLIT2, FRRS1L, RBPMS2, TRPM6, FRMPD4, SAA2-SAA4, CYP2W1, SPACA3, ELOVL3, EPGN, BRINP2, H4C2, MORN5, METTL24, ADCYAP1R1, ITGBL1, VENTX, MSH4, SLC38A4, CLDN18, BOC, RTL3, CCL19, FABP4, LGALS12, HAND1, F7, IGFL2, KCNB1, ACTBL2, BHMT2, DBX1, SLC18A3, GPR15LG, RBP3, STMN4, CLDN11, TRIM71, NOTUM, GOLGA6L2, ABCA8, VNN1, MYOC, AOC3, NECAB1, TRNP1, ZDHHC15, QPRT, FOLR1, H3C1, FSTL4, MYH7B, LY6G6F-LY6G6D, VSIG2, GAP43, ACSL6, RELN, HMGCS2, RNF182, NTRK3, CD300LG, H2BC17, FADS6, HUNK, RALYL, AIRE, GPR143, LY6G6D, NTNG1, PRIMA1, AHSG, NALF2, LMX1A, NRSN1, OXGR1, TLL1, CFAP46, C7, NGB, MYH2, ASTN1, GNG13, DCLK1, STON1-GTF2A1L, MYT1L, SPRR3, REEP1, SLC7A14, ANXA10, KLRC1, SLC30A2, HBE1, IZUMO2, LY6G6F, DLX3, SAA1, PTPRO, NPR3, SEMA3E, EPHA5, HBZ, TMEM130, MYH11, PENK, ISX, GREM2, MGP, PTGIS, MASP1, SLC26A2, SEZ6L, SLC5A7, SULT1C3, VGLL1, XPNPEP2, SYNPO2, IGF1, SERPINA7, KIAA1549L, FCRL1, GJB5, ZNF728, COL25A1, PLA2G5, AGTR1, AMER2, LEP, C1QTNF8, SORCS1, NOXO1, MYBPHL, EPYC, CCDC80, OCA2, PLN, DRD2, LRRC4C, DCHS2, AQP5, ZNF541, CADM3, TNNC2, LMO3, SERPINB7, MUC12, SPMIP10, CNTN3, KIAA1210, NHLH2, INSL5, NPTX1, FER1L6, GABRG2, CAMK2N2, NAP1L3, KRT9, FOXD1, TNXB, LDB3, SFRP1, KCNK3, MYLK, DUSP4, IRX6, THBS4, DPP6, SORCS3, MAMDC2, MAGEB5, TFF2, COL19A1, CDH19, EFEMP1, SNAP91, DCAF12L2, SPHKAP, FDCSP, ECRG4, FXYD6, CALCA, PI16, MAS1L, PIWIL1, GRIN2A, ZMAT4, CRTAC1, NXPE4, PRELP, MIOX, CALML3, ATP1A2, GRIA2, GJA3, JPH2, FGF20, KRT83, FABP1, MAB21L1, GPIHBP1, IGFL3, RGMA, GBP7, RNF150, SFTPB, SHOX2, MUC5AC, C10orf67, SULT2A1, SGCA, APCDD1, MAGEA4, DES, POU5F1B, LCN15, NOVA1, KRT35, KRT37, ORM1, PDZD4, SLC38A3, SPRR1B, NEXMIF, SLC1A7, ATRNL1, SFRP4, POU6F2, WNT7B, NXPH4, TAS2R30, SCN2B, PCDH20, MUCL3, PHYHIPL, ARHGAP36, ADH1B, ZDHHC22, DEFB4A, ISM2, CYP4F8, SERTM1, KIAA0408, SCN7A, MUC16, WIF1, CDH7, NOS1, GABRP, PRR9, CCDC194, EPHA6, HSPB7, VIT, SYN3, SNCAIP, PHOX2B, RAB3C, PAH, ACTG2, NEUROD1, HES7, KLK10, KRT31, TM4SF4, ATCAY, REN, SPRR1A, CECR2, GRM8, SMIM28, PRL, MAGEA11, OMD, CDO1, EVX1, DEFA5, LRRC36, ADAMTSL3, NSG2, NGFR, KNG1, CHRM2, NKX2-1, ZIC2, CBLN1, TCEAL5, KIR2DL4, SLIT3, TG, THSD7B, SLC26A3, COMP, TMPRSS13, UGT2A3, SEC14L4, COL8A1, GALR1, CMTM5, CLDN8, MRLN, WFDC10A, ACKR4, ADD2, LIFR, NRXN1, VSTM2L, SYNM, H3C12, NMUR2, SLITRK3, CTTNBP2, C1QTNF7, CMA1, TAGLN, GPM6A, COL14A1, SUSD5, PMP2, WSCD2, PRSS2, CLDN10, XKR4, HTR3E, AGTR2, CILP2, IVL, AQP3, NKD1, CHL1, PAK3, ZIC5, ALOXE3, CNTN1, CASQ2, LMOD1, SPON1, PTPRZ1, BCHE, IGF2, SAA2, HOXC12, LGI1, GABRR1, GBX2, SMTNL1, ANK2, KRT75, CARTPT, ZNF727, APOA2, HSPB3, KLK12, NEUROG2, GNG4, KRT23, OGN, SLC13A2, R3HDML, AMER3, UCP1, MAGEE2, PCSK2, MYOT, UMODL1, FILIP1, KISS1R, FMO2, KRT40, H4C1, PCP4, CDH10, HOXC6, SACK1C, MYO18B, ZBTB16, TBX10, POU3F4, ZNF676, CBLIF, PRSS48, ITLN1, PYGM, NTSR2, CADM2, RUBCNL, BHLHA9, NKX2-8, CCKAR, NUDT10, NKX6-3, GASK1A, PDZRN4, KCNA1, ITLN2, EVX2, CLVS2, SCN11A, SNAP25, SLC22A11, PLIN1, ANO3, PLCB4, CPEB1, CYS1, SH2D6, CHRDL1, IFNE, CEL, ELF5, CAVIN2, HSPB6, NLGN1, TMEM196, GABRG1, MFAP5, NAP1L2, SERPINB3, SYT4, KLHL4, GZMA, RERGL, C6, ASB5, CILP, SMTNL2, PCSK1, H2BC13, PLIN4, SERPINA10, MYOCD, CRIPTO, HSPB8, C14orf180, PRKCG, RIIAD1, SMYD1, NACA2, RBP2, SGCG, SLC26A9, GNAO1, CNN1, MAGEB17, FHL1
Column: Table_1.XLS-Table_S1-geneid
Caption: separately counted the number of RNAs specifically expressed in different subtypes (Figure 1B and **Supplementary Table 1**)  Click here for additional data file

Genes (461): GZMA, IZUMO2, RTL3, PHOX2B, RNF150, KRT75, KNG1, KRT83, EPYC, MTUS2, SLITRK3, CDH19, C14orf180, FILIP1, HBZ, SAA1, AQP5, SAA2-SAA4, SPRR1B, DEFB4A, SYNM, NKX6-3, KRT40, KCNB1, AMER2, KLK12, FDCSP, MSH4, SLC13A2, TACR1, SEZ6L, ZDHHC15, SPON1, RIIAD1, COL25A1, GOLGA6L2, VGLL1, CHRDL1, PRR9, IGFL2, DCAF12L2, TMEM130, SEMA3E, ASTN1, MYO18B, MYOC, POU3F4, ANXA10, COMP, EVX1, LRRC36, TLL1, CFAP46, GREM2, PDZD4, ACKR4, HOXC12, BCHE, MUC16, SNAP91, ITLN2, MAGEB5, MATN3, LMOD1, IVL, WIF1, MASP1, COL8A1, PLA2G5, SORCS3, HBE1, SCN11A, KLRC1, CRIPTO, SPRR1A, QPRT, GAP43, LIFR, MORN5, ANO3, COL19A1, CHRM2, SPHKAP, SFTPB, APCDD1, NAP1L3, ELF5, SORCS1, PLIN4, SYNPO2, UCP1, IGFL3, NXPE4, HSPB8, C8orf88, INSL5, STMN4, H4C1, H2BC17, SLC38A4, FOXD1, GJB5, C1QTNF8, JPH2, RNF182, GPR26, ABCA8, PRKCG, PAH, NGFR, TRPM6, SLC26A9, ECRG4, CLDN8, TNNC2, GRIA2, IFNE, MUC12, H4C2, CYP2W1, FRMPD4, GPR15LG, CILP2, CDO1, FSTL4, DEFA5, ARHGAP36, MGP, PENK, CLDN10, HUNK, SCN7A, CYP4F8, ZBTB16, NHLH2, TMPRSS13, ACSL6, MUCL3, NKD1, MYOT, CADM2, MYOCD, NTRK3, ISX, SERPINB7, GPIHBP1, COL14A1, CPEB1, ZNF541, RGMA, ELOVL3, WSCD2, CNTN3, EFEMP1, KIR2DL4, RBP3, FMO2, C6, HAND1, CAMK2N2, HOXC6, PRL, SLC18A3, ZIC2, GJA3, SERPINA10, GNG4, DLX3, NMUR2, TNXB, R3HDML, LY6G6D, KLHL4, PTPRZ1, SYT4, SERPINB3, METTL24, H3C1, PIWIL1, MAB21L1, TBX10, SH2D6, DCHS2, WNT7B, FCRL1, SPMIP10, CLDN11, OGN, PRSS48, NKX2-1, GRIN2A, LY6G6F-LY6G6D, ISM2, VSTM2L, SLC26A3, FHL1, MAS1L, VSIG2, CBLIF, SNCAIP, SFRP4, CADM3, KRT37, KRT31, KLK10, ANK2, ATCAY, KIAA0408, STON1-GTF2A1L, XPNPEP2, C1QTNF7, CALML3, ORM1, KCTD16, TTC29, MRLN, PYGM, SCN2B, ADD2, SMIM28, TAGLN, ZNF676, SFRP1, CBLN1, GBP7, NUDT10, CYS1, SMTNL2, SLC5A7, SLC30A2, FER1L6, ADH1B, GPM6A, SNAP25, EPHA6, VIT, CD300LG, GPR143, DPP6, CMA1, AHSG, KISS1R, CAVIN2, ZDHHC22, CHRFAM7A, KCNK3, RPS6KA6, ZNF728, CNN1, NRSN1, MYT1L, MYH2, BOC, SUSD5, TG, SLIT2, SLC26A2, SLC7A14, KRT9, OCA2, NOXO1, GABRG1, SGCA, FGF20, SERPINA7, RBPMS2, PAK3, LGI1, NECAB1, GABRG2, SPOCK3, NLGN1, SLIT3, PLIN1, NEUROD1, PRELP, SLC1A7, EVX2, LEP, ATRNL1, NKX2-8, CARTPT, ITLN1, ATP1A2, GNG13, MEOX2, XKR4, GABRP, SLC22A11, NRXN1, SMYD1, RBP2, FOLR1, RAB3C, MYLK, RERGL, POU5F1B, AGTR2, SYN3, GASK1A, CDH7, NTSR2, TCEAL5, MFAP5, VNN1, C7, MAGEE2, CCKAR, EPGN, CEL, TMEM196, HES7, AQP3, NPTX1, NGB, GNAO1, SGCG, KCNA1, TCEAL6, SPRR3, SEMG1, CECR2, AIRE, ASB5, PI16, GALR1, OXGR1, FRRS1L, CCL19, PCSK1, TRIM71, EYA1, PTPRO, SMTNL1, AMER3, PDZRN4, H2AC21, SULT1C3, CCDC194, PMP2, ALOXE3, MAGEA11, CILP, ZNF727, FXYD6, CNTN1, LGALS12, GBX2, SAA2, LY6G6F, HAND2, HSPB3, PTGIS, IGF2, THBS4, PCDH9, AGTR1, RELN, PCP4, CASQ2, ZIC5, ACTG2, LMX1A, CMTM5, HTR3E, HSPB6, SEC14L4, NXPH4, NEXMIF, TRNP1, SULT2A1, GABRR1, GRM8, MAMDC2, BHMT2, C10orf67, UMODL1, ADAMTSL3, NSG2, IRX6, DES, CHL1, MYH11, POU6F2, SHOX2, NAP1L2, ZMAT4, NOTUM, SPACA3, EPHA5, LMO3, MYH7B, WFDC10A, PGR, LRRC4C, PCDH20, ACTBL2, AOC3, SLC38A3, PRIMA1, H2BC13, PCSK2, BHLHA9, TM4SF4, HMGCS2, REEP1, CRTAC1, ITGBL1, NACA2, F7, MAGEB17, H3C12, LDB3, FADS6, KIAA1210, RUBCNL, TFF2, PLCB4, MUC5AC, LCN15, SERTM1, APOA2, DBX1, IGF1, SACK1C, NOS1, UGT2A3, PRSS2, HSPB7, PHYHIPL, NEUROG2, FABP1, CALCA, KRT23, DRD2, KIAA1549L, OMD, CCDC80, BRINP2, FABP4, DUSP4, MAGEA4, DCLK1, NALF2, KRT35, VENTX, TAS2R30, CDH10, CLVS2, THSD7B, NTNG1, MIOX, REN, NOVA1, CLDN18, ADCYAP1R1, RALYL, NPR3, MYBPHL, CTTNBP2, PLN
Column: Table_1.XLS-Table_S1-GENE_name
Caption: separately counted the number of RNAs specifically expressed in different subtypes (Figure 1B and **Supplementary Table 1**)  Click here for additional data file

Paper: PMC8667669
